Paper: PMC9251364
Source: Rummagene, which extracts columns of genes from supplementary tables. Genes are given as human symbols even where the study used another organism, and not in the table's order.

Column: Data_Sheet_1.docx-0-Individual_ID; Data_Sheet_1.docx-1-Individual_ID
Caption: the status of the molting cycle and the shape and wear of the feathers (**Supplementary Table 1**)  Click here for additional data file
Genes (9): KRT32, KRT27, KRT34, KRT17, KRT38, KRT36, KRT16, KRT10, KRT20
